Source: Rummagene, which extracts columns of genes from supplementary tables. Genes are given as human symbols even where the study used another organism, and not in the table's order.

Genes (5): COL1A1, COL3A1, COL4A1, FGA, UMOD
Column: molecules-26-07260.nxml--Unnamed_3
Caption: well as in 12 additional measurements (intra-day variability). The descriptive statistics are presented in **Table 1**  Descriptive statistics of the ten most abundant peptides. Given is also information with regards to the peptide annotation, CE-MS properties and mean log2 signal intensity for both inter- and intra-day analyses. p: Hydroxyprolines. Int: IntensityGene SymbolUMODCOL3A1FGACOL1A1COL4A1

Paper: PMC8658976
